Paper: PMC13672785
Source: Rummagene, which extracts columns of genes from supplementary tables. Genes are given as human symbols even where the study used another organism, and not in the table's order.

Column: v1.xml-Table_1-Unnamed_0; v1.xml-Table_1-Unnamed_6
Genes (13): AHCY, AKTIP, BHMT, CBS, DHFR, DNMT1, GNMT, MT1E, MTHFR, MTHFS, MTR, SLCO2A1, TYMS

Column: v1.xml-Table_2-Enzyme; v1.xml-Table_4-Perturb_2_3; v1.xml-Table_5-Enzyme
Genes (14): AHCY, AKTIP, ATIC, BHMT, CBS, DHFR, DNMT1, GNMT, MT1E, MTHFR, MTHFS, MTR, SLCO2A1, TYMS

Column: v1.xml-Table_5-Gene; 41540_2026_760_MOESM8_ESM.xlsx-Sheet1-Unnamed_2; 41540_2026_760_MOESM9_ESM.xlsx-Sheet1-Unnamed_1
Genes (16): AHCY, ATIC, BHMT, CBS, DHFR, DNMT1, GART, GNMT, MAT1A, MTHFD1, MTHFD2, MTHFR, MTHFS, MTR, SHMT1, TYMS

Column: v1.xml-Table_6-Gene
Genes (8): AHCY, CBS, DHFR, GART, GNMT, MAT1A, MTHFD1, TYMS
